Gene lists read by software from the paper's tables and supplementary files (Rummagene). Names were converted to human gene symbols, whatever the organism studied; row order is not kept.

Genes (14): ARSB ARSG ARSK GALNS GLB1 GNS GUSB HGSNAT HYAL1 IDS IDUA NAGLU SGSH VPS33A
Column: biomolecules-15-01448.nxml-Table_1-Gene

Genes (13): ARSB ARSK GALNS GLB1 GNS GUSB HGSNAT HYAL1 IDS IDUA NAGLU SGSH VPS33A
Column: biomolecules-15-01448.nxml-Table_4-Gene

Paper: PMC12562998
